Paper: PMC12691290
Source: Rummagene, which extracts columns of genes from supplementary tables. Genes are given as human symbols even where the study used another organism, and not in the table's order.

Column: animals-15-03466.nxml-Table_1-Official_Symbol
Genes (8): BMPR1B, ESR2, ESRRA, ESRRB, FSHR, GNRHR, IGF1R, OXT
